Paper: PMC4605882
Gene lists read by software from the paper's tables and supplementary files (Rummagene). Names were converted to human gene symbols, whatever the organism studied; row order is not kept.

Column: v1.xml-Table_2-Unnamed_1
Genes (21): CACNA1C, CACNA1S, CELA1, CHD4, CLCNKB, CTBP2, DICER1, DTWD1, HPSE, IVNS1ABP, JMJD6, KAT2A, LIME1, PCYT2, RBM5, SCN5A, SPAG4, SRRT, TAF1C, TMC6, UBL4B
